Paper: PMC5799710
Source: Rummagene, which extracts columns of genes from supplementary tables. Genes are given as human symbols even where the study used another organism, and not in the table's order.

Column: onc2017361a.nxml--Name_of_the_host_gene
Caption: miRNA transportation. Nevertheless, more and more circRNAs are being designated miRNA-inhibitory functions in cancer (**Table 1**)  CircRNAs potentially involved in cancer and their putative functionsWDR37LINC00340FADS2TCF25MYLKFOXO3ABCB10CDR1ASPTK2STILCCDC66ITCHMETTL3RNF13IKBKBLARP1BPRKCIPVT1CNIH4HIAT1KIAA0907VCANZNF292TTBK2SHPRHZKSCAN1EIF4G3HIPK3MTO1SMYD4FAM53BACP6KCNH1UBAP2SLC30A7
Genes (32): WDR37, ABCB10, CNIH4, LARP1B, SLC71A1, ZNF292, FOXO3, HIPK3, KHDC4, MTO1, METTL3, TTBK2, FAM53B, ITCH, CCDC66, SHPRH, FADS2, EIF4G3, ZKSCAN1, PTK2, VCAN, SMYD4, SLC30A7, TCF25, MYLK, KCNH1, ACP6, PRKCI, RNF13, IKBKB, STIL, UBAP2
